Gene lists read by software from the paper's tables and supplementary files (Rummagene). Names were converted to human gene symbols, whatever the organism studied; row order is not kept.

Genes (10): ABCA3 ACTA2 COL1A1 DKK1 GAPDH NANOG SFTPA1 SFTPB SFTPC SOX2
Column: 41419_2020_3027_MOESM7_ESM.docx-0-Name
Caption: after correction by GAPDH expression. All primer sequences are listed in the Supplemental Table **1**  Supplementary Table 1

Paper: PMC7533251
